Source: Rummagene, which extracts columns of genes from supplementary tables. Genes are given as human symbols even where the study used another organism, and not in the table's order.

Genes (248): OLFML3, SNED1, PTX3, ECM1, CELF2, SMPDL3A, LAMA2, GDF10, COLEC12, INMT, TNFAIP2, PODN, MEST, SLIT3, IGFBP6, ACKR4, MITF, GSTM5, FSTL3, CACNB4, C2, LEPR, TMEM176A, CD302, SSPN, CCN5, PAPLN, GAL, CD68, ABI3BP, MGST1, EFEMP1, ITIH5, FGF7, PTGIS, UAP1, TNNT3, GAS1, ISM1, AOX1, CHL1, FSTL1, PTGFR, IL11RA, GPNMB, STEAP1, GALNT12, CCN1, NEGR1, SERPINF1, PDGFRL, COL4A4, NGFR, BASP1, SLC19A2, VIT, FLRT2, AKR1C1, SFRP2, ABCA6, MGP, SMOC2, CYBRD1, FBLN7, BICC1, GPC3, DHRS3, ANK2, ADAMTSL4, PPL, OMD, ALPL, ADH1C, SSC5D, CCN2, GPX3, ALDH1A1, BOC, COL14A1, LRRN4CL, FBLN1, TNFSF14, SGCE, DEPTOR, AKR1C2, GREM2, DNM1, FBXO17, CXCL14, OLFML1, PI16, SCARA5, RARRES1, CILP, PTGDS, PLAC9, EMILIN2, XG, SLIT2, IGF2, SLPI, APOD, F10, SFRP1, MAN1C1, SCARA3, PID1, NFIX, FMO2, ZFHX4, FMO1, C1QTNF2, AKAP12, C16orf89, STEAP2, CPZ, APBB1IP, CGREF1, CDON, USP53, CPXM1, CLU, GFRA1, XPNPEP2, SEMA3C, BMPER, OSR1, BIN1, LUM, DPP4, MBP, FAM180B, NT5E, LSAMP, ST3GAL5, BST1, VIPR2, CCDC71L, FBLN2, CFD, HSPB6, PLP1, TPST1, ADH1B, IGF1, ABHD14A, WNT11, PTGES, LSP1, CD248, ADGRD1, HOXC8, PLA2G2A, SELENOP, MFAP4, HSD11B1, PDGFRA, SRPX, FHL1, CTSF, ADM, GASK1A, HTR2B, OAF, FBN1, PKDCC, TNXB, PLBD1, BHMT2, GFPT2, ABCA10, CFH, C3, ABCA8, LRP1, AGTR1, DCN, MFAP5, MMP2, LPAR1, PAMR1, FXYD1, TMEM119, RETREG1, TMEM176B, GSC, DPT, IGSF10, ADD3, SAMD11, LRP3, CCDC80, PRELP, SVEP1, ELN, F3, GPRC5A, OSR2, ACKR3, THBS3, FAM180A, RNASE4, MMP23B, KCNK15, TMT1A, PRRG3, OGN, MEDAG, ANGPTL1, ABCA9, CTSK, ADAM33, TWIST2, FBLN5, C1S, PLAGL1, AADAC, RND3, LMO3, FOXP2, CDO1, MYOC, SERPINE2, PRG4, PLTP, PCOLCE2, DCLK1, HAS1, NOVA1, CHRDL1, ANKRD35, CLDN11, SFRP4, ANG, PCSK5, C1R, FGL2, S1PR2, VEGFD, GSN, EGFR, VGLL3, CMBL, LTBP2, PMP22, CAB39L, MMP19, CNTFR
Column: media-3.xlsx-strom_6-gene

Genes (243): PSMA2, CSNK1E, PPP1R14A, PKIG, FRZB, RPS10, SMDT1, COX7B, GSTM3, ITGA1, NOTCH3, EIF4EBP1, BLOC1S1, PSMA6, NDUFA5, DKK3, RBX1, NDUFV3, TNS1, SEPTIN4, EPS8, HIGD1B, ZFHX3, HDDC2, MYLK, TIMM10, GUCY1A2, CALD1, KCNS3, UQCR10, RERG, PDE6D, RNF152, ARHGEF17, COX7A2, CCT8, NDRG2, TOB1, ABCC9, EFHD1, MRPS21, UQCR11, KNOP1, TPPP3, PRKG1, EBF2, SPTSSA, ARHGAP10, ZNF703, ABTB1, SLCO3A1, COX4I2, NDUFB1, NDUFB3, KLHDC8B, CCDC102B, SDHAF3, PPP1R12B, SURF2, SOD3, POLD4, B3GNT2, COX17, NDUFA12, RABGAP1, PARM1, CD44, MYO1B, EGFLAM, FAT1, GGT5, LBH, ACTA2, NAB1, CDH6, CRIPT, PDCL3, DAAM2, PLEKHH3, SELENBP1, NCK2, INAFM1, RTL8A, COBLL1, NUDT4, NR2F2, COL5A3, SELENOK, C1orf54, CAMTA1, ADISSP, MDH1, OR51E1, CBR1, ARHGDIB, MRPL24, ADCY3, CYGB, JAG1, GLRX, SRP19, HOPX, LGI4, MRPL35, RPL23, KCNJ8, PSMD9, EDNRA, PSMB3, CIMAP1B, SYTL2, C1QTNF1, ATP5PF, EPB41L1, PTEN, RPL36A, IFT25, PDE1A, CISD3, CYCS, PTMA, NDUFB8, MTHFD2, TINAGL1, FAM162B, ITGA7, ISYNA1, KIAA0040, RPL17, CPE, PLAC9, EBF1, PHLDA2, ADIRF, TBX2, PPP1CB, S100A4, PLXDC1, SLC25A5, PFDN6, MT-ND5, RASL12, EIF4A1, TMEM120A, COX6C, HEYL, COXFA4L2, TAGLN, METRN, GJC1, C18orf32, MEF2C, CALM2, PSMD4, UBE2V2, NDUFA13, PHLDB2, BOLA3, NT5DC2, ATP5MK, COX7A1, ANO1, FAM13C, ARPC5, COPS9, LAMA5, POLR2F, PHLDA1, MFGE8, INPP4B, OLFML2A, MIF, RGS5, LDHB, NDUFB2, MT-CO3, OAZ2, ENPEP, DTX3, MAP7D3, LHFPL6, CAVIN3, PDGFRB, NMD3, GGCT, NEURL1B, CAMK1, CRYAB, SLIRP, NET1, PLEKHA4, PLEKHG2, DSTN, SMTN, CBX6, FADS3, RAPH1, GAMT, HNRNPH1, CDC42SE1, MRPS7, FEZ1, MT-ND2, UBA2, H2AJ, MAP2K1, CHN1, GUCY1B1, COL18A1, MAP1B, IGFBP7, SYNPO2, DDT, FOXS1, IRAG1, ARHGAP17, SPECC1, SOD1, CHCHD10, MIEN1, FBLIM1, LURAP1L, NDUFA6, MPRIP, UQCRH, CHURC1, CRIP1, MAPRE2, MRPL32, MYL9, PTP4A3, ZEB2, PDGFA, NME1, TIMM17B, LIMD2, ADGRA2, H1-0, PTK2, HIGD1A, CSRP2, PCED1A, ELOC
Column: media-3.xlsx-strom_7-gene

Genes (239): FBLN1, TCF7L2, ISLR, PTGES, CD248, CXCL1, MEIS2, LGALS3, LAMC3, KLK1, SPON2, SMPDL3A, RPL35A, TNFRSF21, ABCA9, NOTCH2, SH3PXD2B, RND3, EFEMP1, GPM6B, CXCL14, FAM20A, SCN7A, SERPINF1, PDGFRA, ZFHX4, ANKRD35, FTL, RGMA, GFRA1, SERPING1, MAB21L1, NFIC, FAM184A, SSBP2, FGF7, IER2, SLC26A5, LAMA2, GPNMB, FCGRT, CFH, KCNMB2, LSP1, ENPP6, ADAM33, RBMS3, SCARA5, PDGFD, ACP5, ZFP36L2, LTBP4, CCNL1, SNED1, LPAR1, PID1, RASD1, WSB1, FOXO3, COL6A2, RNF24, RBP1, SOD2, BIN1, FREM1, CEBPD, SGCE, OSR1, DCX, PEBP1, NRXN2, F10, SPRY2, GALNT16, COL6A6, VEGFD, TXNIP, DCLK1, LRRN4CL, BICC1, EPHX1, ALDH1A1, C1R, NR2F1, ABCA8, LUM, LGALS3BP, RPL9, SERPINE2, JUN, ANPEP, ZEB2, DNAJB1, CRABP1, HIC1, PGRMC1, FOXP2, PLEKHH2, ZFP36, TWIST2, DPT, JUNB, ARID5B, IGFBP4, MGP, CCDC80, GSTM5, RNASE4, PCDH18, MXRA8, F2RL2, CRISPLD2, CIRBP, LAPTM4A, GEM, PHYHD1, TAC1, COL15A1, SRPX, TMEM176B, PNISR, TNN, DCN, TMEM98, CEBPB, FOSB, CTSF, FGFR1, FOS, PLAGL1, SFRP1, ITM2A, IGSF10, NDRG2, LAMB1, SEMA5A, EGR2, SLIT2, RPL21, FXYD6, SCPEP1, PCOLCE, PLTP, RELN, FXYD1, C12orf57, CXCL12, CD302, ABCA6, CPE, CTSK, MMP19, CFD, RNASET2, PLP1, CH25H, NOVA1, ABCA10, LMO4, EDNRB, RPL37, HTRA1, GPC3, ADD3, TMEM176A, CD63, RPS27, ZBTB20, RPL24, GAREM1, EGFR, COL6A3, MFAP4, APOC1, CDKN2C, MOB3B, ABI3BP, PLBD1, BOC, TCEAL7, COLEC12, SELENOP, CLMP, CLSTN3, GAS7, PLXDC1, CRABP2, FUS, MITF, FMO1, CXCL6, SSPN, DLK1, RBP5, ALX4, SOD3, FBLN5, PRNP, LHFPL2, MDK, IGF1, FGL2, C3, RARRES2, OLFML3, C1S, ZFP36L1, SH3KBP1, STRA6, APOE, CAPN6, SPRY1, IRS2, CHGA, CYBRD1, PMP22, F2R, TFPI, CDO1, ITM2C, PLPP3, LRP1, CPED1, PDGFRL, CKS1B, HPSE2, APOD, MAFB, CYP1B1, FAIM2, IGFBP6, EGR1, FGF10, NFIA, ARHGAP24, RPL13A, RUNX1T1, GSN, PTGDS
Column: media-3.xlsx-strom_8-gene

Genes (244): ARHGDIB, MT2A, CHCHD10, HSD11B2, PPP1R14A, OLFML2A, FBLIM1, HLA-B, TINAGL1, FHL5, APOE, CPE, GUCY1A2, SLC7A2, SERPINI1, CD4, DLC1, PDGFRB, GUCY1B1, COX4I2, SPECC1, PTGIR, DAAM2, LIN7A, SLCO1C1, PLCE1, ZEB2, RGS5, LHFPL6, PPP1R12A, DPY19L2, KLHL23, GJA4, ITM2C, PLEKHH3, RASL12, PDGFA, CHST2, PMEPA1, PEAK1, GPM6B, ECEL1, SH3RF1, ANGPT2, ENPEP, PCOLCE, EGFLAM, SMOC2, BATF3, GUCY1A1, ADGRF5, C1QTNF1, ACTA2, EFHD1, TBX2, UACA, MTHFD2, MMP9, OAZ2, SEPTIN4, C12orf57, GEM, TAGLN, CSPG4, KCNJ8, CTSC, TIMP1, B3GNT2, SELENBP1, CHN1, GGT5, SSTR2, RERG, KCNE4, TENT5A, LGALS3BP, AVPR1A, ACHE, CPM, GRM8, CDH6, NDRG2, THY1, HEYL, NR2F2, IL34, FRZB, EBF2, MEF2C, HIGD1B, VASN, MYLK, SEMA5A, S1PR3, TPPP3, PTK2, CYBA, ANXA6, IFITM3, MYO1B, TMEM74B, HES4, DKK3, PRKG1, HEY2, SCN4B, ISYNA1, ADAMTS4, BGN, C11orf96, CCL26, ARHGAP44, FAM13C, MOCS1, CST3, MUC3A, TESC, ITGA7, ARPC5, SYTL2, CD63, COL6A2, LDHB, TPM1, RNF128, OLFML2B, FHL2, FOXC2, MCAM, TMEM176A, HOPX, PLPPR4, CALD1, C1R, GJC1, MYL9, PGF, CCL21, FAM162B, KIAA0040, P2RY14, SYNPO2, A2M, COL4A1, SEPTIN7, LPL, PRRX1, TFPI, NFASC, LGI4, COL18A1, NEURL1B, INPP4B, RASD2, TDO2, RASGRP2, ID4, PDE5A, RFTN1, PRR16, STEAP4, DLX5, CD248, COL5A3, PLAC9, ANO1, NOTCH3, PAG1, CBLN4, LZTS1, RASL11A, RGS16, LYPD1, REM1, TNS1, ANGPT1, FJX1, FILIP1L, ASAH1, MFGE8, SEMA5B, JAG1, CD44, COL4A2, RNF152, ADAP2, CRIP1, TRPC6, ARHGAP42, ARHGEF17, FRMD3, EPB41L1, FOXS1, ITGA1, EDNRA, SOD3, PARM1, DOCK10, CSRNP3, INAFM1, TGFB1I1, SDC2, CD36, PHLDA1, ABCC9, ADIRF, PTP4A3, ARHGAP15, IGFBP7, CAMK2N1, PDE1A, PDE3A, CCL19, SLC25A5, NCKAP5, CYGB, CRISPLD2, B2M, CLMN, IRAG1, PDE1C, ITGB1, PLXDC1, EBF1, CCR10, FXYD6, NCK2, LINGO1, HTR1F, MAP1B, TPM2, RCSD1, COXFA4L2, MYADM, LURAP1L, CCDC102B, TGFBI, EPS8, SLCO3A1, SERPING1, FAT1, DMRT3, ADISSP, ATP1B2
Column: media-3.xlsx-strom_9-gene

Genes (248): ANXA3, CXCL3, ATP1A1, SLC16A14, HHEX, CRYBG3, PGRMC2, DENND11, RAPGEF1, GFOD1, NSG1, GCH1, ORAI1, SOX7, CUBN, MIDN, NHERF2, MYCT1, GJA4, NOTCH4, S1PR1, C19orf33, ESAM, EXOC6, RUNDC3B, TFPI2, SWAP70, RAPGEF5, MAP3K11, MALL, PLLP, ADGRL4, MMP28, CXCL2, FGF2, ATP13A3, SOS1, LEPR, ASS1, LMO2, PNP, PIK3C2B, THEM6, CD58, SHE, MYEF2, CDH13, JAM2, LDLR, LYL1, ATP8A1, HPCAL1, C1orf115, AQP7, DGKE, IL3RA, ATP2A3, KLF2, UTRN, ARHGAP4, TMEM100, CLDN10, A2M, ENPP2, NEBL, FAM107A, SYNPO, EGFL8, RNF144B, FBLN5, PCSK5, HSD17B12, RAMP2, MYO7B, ADAMTS6, SAT1, MET, ADGRF5, DHH, RGS3, ITPR2, GIMAP8, GJA5, CPNE2, CCM2L, FLNB, EDN1, TMC7, MECOM, NUDT14, PELI1, GATA2, PRKX, DLL4, GCNT2, SMAD6, KIF26A, ANK1, PECAM1, ARL15, MANSC1, F11R, CFAP36, FGD5, NKAIN2, EFNB2, EPAS1, IL33, MGST2, PLXNA2, HEY1, SOX18, LPCAT2, OCIAD2, ITGA9, TNFRSF1B, DEPP1, C2CD4B, JAG2, LSR, SYT11, PREX1, ATP1B3, PCDH1, HIP1R, SLC45A4, PLCB4, PKN3, PDCD4, PRDM16, SOX13, DKK2, FAM124B, USHBP1, PTPRM, GIMAP1, ASRGL1, JAG1, ECSCR, PIK3R3, TM6SF1, PTPRB, CDH5, ATP6V1C2, TM4SF1, IRF6, GUCY1A1, VEGFC, CP, STMN1, RSPO3, DIPK1B, PREX2, IGFBP3, GIMAP4, FES, SSUH2, CLDN5, SRGN, CCNYL1, PDZD2, GPR146, PALMD, ACE, CTTNBP2NL, AMD1, FRMD4B, THBD, KCTD12, EFNA1, LTBP4, SEMA3G, PODXL, TOX2, AIF1L, BMP6, SEL1L3, GPRIN3, BMX, NEDD9, CLEC14A, TSPAN2, SIPA1L2, THSD7A, STC1, COBLL1, HBEGF, TJP2, TUBA4A, FRYL, PLCG2, TIFA, TMEM178A, FLT1, CLIC5, ID1, DOCK9, RASIP1, STOM, BTNL9, CCDC88C, LIMCH1, GPIHBP1, PPT2, FGF18, CD9, ABL2, ENPP4, ADAM15, MMRN2, RHOB, HSPA12B, LTC4S, SOCS2, ITSN2, ADRA2C, EPHA4, SOX17, MSX1, MAST4, CD93, CX3CL1, LRP6, PLPP1, KCNN3, CD83, F8, RNASE1, MPPED2, KCNJ2, ALPL, ITPRID2, FZD6, PPA1, SYNJ2, CAV1, HEG1, ICAM2, KLF4, GIPC2, TIE1, FAM89A, GIMAP7, SRP14, ITGB4, MCTP1, TNFRSF10D, TEK
Column: media-3.xlsx-strom_10-gene

Genes (237): POPDC3, STC2, CTSB, CALU, DPYSL4, P4HA1, ARHGAP22, PHLDA3, SH3BP5, C1R, PLAUR, LOX, PGAM1, PPFIBP1, COL6A2, C5orf46, FIBIN, DARS1, ZIC1, LTBP1, C1S, EIF4EBP1, VDAC2, PFKFB4, PGM1, TMEM91, CD44, PLP2, SLC2A1, GJB2, MMP2, SFN, RNF187, SH3BGRL3, TREM1, RFLNB, PKM, RPL18A, S100A4, ARLN, BNIP3, ACTG1, PGK1, EMP3, MIF, MXI1, COL11A1, BASP1, ASPHD1, S100A16, WDR54, IGF2BP2, FHL2, RPL8, COL7A1, ANGPTL4, HMGA2, IL11, ALOX15B, ZNF804A, PFN2, PLIN2, VEGFA, IL20RB, CLEC2B, IL32, PDGFC, PCOLCE, LGALS3BP, FTL, SPAG4, NRN1, SLC16A3, SPINK1, EIF1, COL6A1, PERP, MLLT11, RGS20, STEAP1, CA12, P4HB, RPL22L1, COL8A1, VKORC1, SDC4, ANGPTL2, GNA15, RPL18, TPM4, MXRA7, SMIM3, BNIP3L, PFKP, TRIB3, CA9, RPLP0, GPI, SLC39A14, MT2A, KCTD11, RASSF6, VEGFB, SSR3, CERCAM, NT5E, ERRFI1, SCD, WNT5A, HILPDA, LARP6, ASPH, FAM162A, MT3, FAH, VDAC1, UNC5B, PTK7, FKBP10, THBS2, ARL4C, PPP1R13L, LMAN1, TMEM158, ALDOA, GDNF, LOXL2, TCEA1, CCNI, ADORA2B, DPCD, EGLN3, ERO1A, GALNT5, LGALS1, CCDC85B, SPOCD1, BRI3, FTH1, TMEM45A, ADGRE1, MSANTD3, HK2, MME, CD68, WFDC3, FBXO32, GAPDH, GGT1, CD70, TGFBI, PLOD2, PDK1, ALDOC, LDHA, DDIT4, RAB3B, RGS10, SLC7A11, VEPH1, RARRES2, PDPN, PHGDH, ADM, CDCP1, AEBP1, P4HA2, CREB3L1, HCFC1R1, EMILIN1, TPI1, NMB, COL5A1, SEC61G, FGF5, BCAT1, ATF5, SMOC1, AHNAK2, AK4, BGN, ENO2, NOL3, ENO1, IGF2BP3, SLC38A5, PTPRN, CALB2, SPOCK1, PTGES, GBE1, CPE, CD82, ZNF395, VIM, CLMP, FN1, INHBA, TNFRSF12A, PDLIM4, SCG5, PHPT1, EFEMP2, NTM, RPS27L, COL6A3, S100A2, SMYD3, ITGA5, NPM1, GREM1, TNNT1, KDELR1, KISS1R, TUBB3, MMP14, RPSA, TP63, RAC2, SLC16A1, PLOD1, CSTA, HMGA1, MYDGF, SLC2A5, PSAT1, HS3ST3A1, NDRG1, STN1, CEBPB, TUBB, METTL26, BEND5, TPM2, INSIG2, SERPINE1, GLIPR1
Column: media-3.xlsx-strom_11-gene

Genes (249): RBP7, GFOD1, DHRS3, AFAP1L1, EFNA1, FAM13C, ECE1, PODXL, GJA4, KANK3, GIMAP4, PGF, FLI1, TNFRSF10D, MSX1, S1PR1, SYNPO, VWF, EBF1, PALMD, SOCS2, COXFA4L2, BTNL9, PLCB1, DOCK9, RHOJ, TM4SF1, PPP1R14A, EGLN1, HIGD1B, SYNGR2, AIF1L, DUSP6, GATA2, ADISSP, TSPAN15, FAM107A, GNAQ, EFHD1, VASP, ADGRG1, A2M, CALCRL, PECAM1, RUNDC3B, CDC42EP3, APOLD1, ITM2A, JAM2, ARHGEF17, ADCY4, THSD7A, PLEKHG1, TNFRSF1B, CRIM1, FGD4, KDR, COX4I2, CAPNS1, CHCHD10, ACVRL1, PRKCH, ITGA6, RASL11A, MYO1B, NHERF2, ARHGDIB, GRK5, HBEGF, FAM162B, LDB2, CMTM8, PKP4, HHEX, SNCG, GPRC5B, NRN1, TCF7L1, PTP4A3, PCDH1, DLL4, BCAM, FXYD6, TALDO1, C1QTNF1, TESC, TNFRSF4, SH2D3C, CD93, ADAMTS9, ICAM2, GPR4, TSPAN13, RPS6KA2, ESAM, TSPAN14, CDH6, SOX7, ARHGEF15, SCARF1, LMO2, EFNB2, ABLIM1, LPAR6, SHE, JAG2, MCTP1, BCL6B, CLEC14A, TPPP3, STMN1, EGFL7, PCDH17, HLA-DRA, GPR146, MTUS1, AOC3, GIMAP7, ITGA7, CAV2, ID1, AP1S2, CASKIN2, AVPR1A, EDN1, THBD, MGLL, SGK1, CMIP, IL3RA, CD36, SLCO3A1, TINAGL1, CAV1, HLA-DMA, GJC1, FLT1, NOTCH4, RAPGEF3, CYYR1, CLDN5, SOX18, ARL15, GPIHBP1, NOTCH3, PTPRM, SCARB1, OCIAD2, SWAP70, HLA-DPA1, HYAL2, EIF5A, PREX2, SEC14L1, ABCC9, PSMB3, CD320, PXN, HEY1, PGM5, CD300LG, AUP1, HPCAL1, PNP, RASIP1, SYNPO2, LPCAT2, RGS5, ROBO4, MYCT1, CDH5, CTSH, EMCN, CEP68, CD40, TMEM88, ADIRF, FLNB, NEDD9, CD34, SIGIRR, ATP1B2, SOX17, IGFBP2, PIK3R3, TSPAN7, MMRN2, CLIC5, NDRG2, DIPK2B, ADGRL4, ERG, RAMP3, C1orf54, CPM, NUDT14, GMFG, NDUFV2, ADAM15, FAM167B, HOPX, HLA-DRB1, RNASE1, ADGRF5, LGI4, MOB2, RASGRP3, TBX2, EPS8, GUCY1A2, ANKRD29, NPDC1, INHBB, PLVAP, SNRK, ICA1, PTPRB, SIPA1L2, NEURL1B, MFNG, FGD5, MAP3K11, FABP4, GIMAP6, TM4SF18, GALNT18, MAPK3, MAP1B, ISYNA1, KCNJ8, ITGA1, SRGN, FRMD3, SEC11C, MGST2, FAM110D, TMEM255B, MECOM, PPARG, OSTF1, GIMAP1, AQP1, RAMP2, TIE1, LIMS2, TEK, MALL, ELMO1, STEAP4
Column: media-3.xlsx-strom_12-gene

Genes (245): BCL7C, MEGF6, TUBB6, BHMT2, STXBP6, HID1, GRAP, PROX1, ITGA9, GPM6A, REEP1, ANXA2, NTAN1, S100A10, CAVIN2, KDR, RELN, ECSCR, PGM5, RGS16, CD59, PCBD1, KRT18, SHC1, CTSZ, ALDH2, IL7, ANGPT2, ARHGAP29, MYCT1, ARL4A, SNCA, PRKAA2, SCN3A, HYAL2, LAPTM5, HHEX, EFEMP1, EFNA5, STOX2, MSMP, FLRT2, AFAP1L1, GPR146, CNTNAP3B, DIPK2B, PARD6G, STMN1, VAV3, FLT4, GCNT2, EEIG1, PPP1R2, SNCG, LMO2, SLC45A3, SIRPA, SMAD1, TM4SF18, SYPL1, IGF1, SLC16A11, FLNC, SCNN1B, PDE4B, MDFIC, PLIN5, ACKR5, KCNIP1, H3-3A, KANK3, PTPN3, NT5E, STON2, FABP4, ZNF467, BMP2, CD36, FAM174B, SPTBN1, PCLO, RBP1, UCP2, HLA-E, MAP4K2, DUSP6, SLC38A1, GIMAP4, CCND1, KBTBD11, PCSK6, RASSF9, TMSB10, CDC25B, ACKR2, IPO11, GYPC, PPP1R9A, HOMER3, MARCKS, CLDN5, GJC2, HINT1, DKK3, ROBO4, MAN1A1, PGM2L1, TNXB, NMNAT2, SEMA3A, SLC22A23, POLR2L, TBX1, SRGAP3, ZDHHC14, CNKSR3, HS3ST1, PEPD, LYVE1, PALD1, PTX3, TMEM123, TGFBR2, C6orf141, RASGRP3, RAB11FIP1, TFF3, KLF6, RAB11A, LIMS1, FABP5, TIPE3, MGST2, PRXL2A, UGP2, SCN3B, MMRN1, VPS35L, TSPAN11, PTPRE, GNG11, ATP5F1E, LYN, TMEM255B, VIM, WARS1, PDPN, TMOD1, CRACR2B, GUSB, CHRDL1, FCGRT, PKHD1L1, ART4, SEMA3D, BCHE, MARCKSL1, COLEC12, PPFIBP1, RADIL, DMTN, KLHL4, TFPI, TSPAN5, CAV1, BMX, PECAM1, ELAPOR2, ELK3, NTS, JUP, GMFG, FDPS, SCG3, PROCR, CDC42EP5, DLGAP2, ABCA4, C17orf67, MPP7, PRKAR1B, DSP, ADAM10, DOCK5, ENTREP1, THBD, CALCRL, GIMAP8, RAMP2, KALRN, FOXC2, B3GNT7, NRP2, AKAP12, ITGA6, RHOJ, CDH5, GIMAP7, CEACAM1, APBA2, MAF, POF1B, PODXL, SLC24A1, SMOC1, TNFRSF11A, SEMA6A, OMG, PIEZO1, SLCO2B1, MRC1, ASGR1, PLSCR4, PDE2A, GFUS, TM4SF1, STAB2, ITGB4, EGFL7, CD200, WFS1, MYZAP, RCAN1, VWF, ADGRG3, FXYD6, TIE1, CLU, FRMD4B, ARL6IP1, PRKCZ, CRTAC1, SLPI, CD9, SLC26A4, EFCC1, LAYN, PIK3C2G, F8, SOX18, TC2N, CCL21, S100A16, NR2F1, IRF8
Column: media-3.xlsx-strom_13-gene

Genes (244): PGAM1, MYBL2, DKK1, RAD51AP1, CENPN, IGF2BP2, DIAPH3, KCNMA1, CENPA, FGF5, ARHGAP22, POC1A, KIF14, PBK, RAD51, CENPU, BRCA1, UBE2C, CCNB2, MCM7, CIT, HMGB2, FEN1, PTTG1, DNMT1, CA12, HMMR, GGH, PFN1, CKAP4, ASPM, CDCA7L, RAN, H2AZ1, CDCA8, RTKN2, ECT2, CDCA2, CKAP2, PHF19, SFN, KIFC1, NUF2, MME, MYBL1, WDR76, CENPM, DTYMK, CDT1, NEK2, POLQ, GNA15, NUDT1, BARD1, MCM10, EIF4EBP1, PSAT1, NCAPD2, PRC1, EXO1, TACC3, ZWINT, KIF4A, CENPW, CDCA3, PPIF, IGF2BP3, RNASEH2A, CDK1, JPT1, CCDC34, TUBA1B, SHCBP1, MXD3, DLGAP5, TK1, BUB1B, SKA3, SMC2, CENPK, PRR11, ACOT7, PKMYT1, MCM2, GTSE1, FAH, LMNB2, LSM4, CCNA2, BUB1, MLLT11, ATIC, BCL2L12, CENPH, TUBB, CLSPN, OIP5, DHFR, CKS1B, H1-5, TIMELESS, LRR1, ZWILCH, TNFRSF12A, GAPDH, WDHD1, TMEM106C, NPM3, E2F7, MCM4, FOXM1, AURKA, RFC4, EMP3, RRM1, CHEK1, ANLN, DBF4, GINS4, TEX30, TMPO, AURKB, CSE1L, KNSTRN, DCBLD2, FAM111B, CDKN3, TOP2A, CCNB1, PCLAF, HS3ST3A1, NUSAP1, TTK, NDC80, SPC24, TUBA1C, PAQR4, MAD2L1, NCAPG2, SLC7A11, CDC20, CENPO, STMN1, TCF19, VEPH1, ASF1B, ARHGAP11A, ORC6, HMGB3, BRCA2, PFN2, RPL22L1, CDC6, HELLS, THOP1, RAD54L, SAC3D1, TYMS, ESCO2, TUBG1, PSMC3IP, ATAD2, CKS2, RANBP1, SPAG5, ARSJ, NEIL3, FANCI, C11orf24, CIP2A, H2AZ2, LMNB1, CDCA4, RACGAP1, RRM2, PARPBP, IQGAP3, CDCA7, TPX2, HMGN2, XRCC2, TRIP13, ASPH, CD82, ADORA2B, PAK1, SPC25, CHAF1A, DTL, DYNC2I2, LAMB3, COQ2, CKAP2L, MZT1, SKA2, MELK, HJURP, PLK1, MND1, CDCA5, LIG1, KIF15, SACK1D, CSPG4, RHNO1, CENPE, CD70, NCAPG, EZH2, KIF2C, CENPF, KIF20B, ATAD5, B4GALNT1, UBE2T, KIF23, NUDT15, CEP55, BIRC5, ZIC1, POPDC3, RGS20, HMGA2, GINS2, RPA3, RAC2, FANCA, DEPDC1, TROAP, KNL1, SMC4, CDC45, HMGA1, UHRF1, KIF11, DNAJC9, PGP, PAICS, NCAPH, MKI67, KIF20A, GMNN, SKA1, SGO1
Column: media-3.xlsx-strom_14-gene

Genes (242): SRSF4, SNRPG, RANBP1, ARHGDIB, TUFM, CCR1, NDUFB11, ITPA, PTPN22, UQCRB, YBX1, RLF, HMOX2, ANXA6, GFUS, USP18, COX8A, CETN3, CD6, CD69, AHSA1, EMC3, RGS1, RBPMS2, MYL9, LCP1, SIRPG, MX1, FOXS1, CSRP1, ZNF683, MT-ATP6, IL17B, PGS1, MCM4, HCST, IL2RB, CMPK2, APOBEC3G, LTAP1, SPN, RNF10, RAC2, GPR25, MT-CO2, SET, CCNK, TXLNA, BRMS1L, CXCR6, QNG1, KGD4, HSH2D, AOAH, SGCA, DUSP2, HELZ2, IDH2, CBLB, BNIP1, DBNDD2, SNCG, TSG101, MRPL20, SNX17, CCL5, R3HCC1, LRRC10B, JAK1, CCT3, INF2, NKG7, PLN, KIAA0513, MOB1A, RALY, ZNF408, TMEM160, CD3G, NHP2, GZMM, CTSW, FDCSP, COTL1, SEPTIN1, CDC42, ARHGDIA, GOLGA7, PLP2, UBE2D2, UCP2, YWHAE, PFN1, MRPL10, TNS1, TMEM248, IKZF3, LMOD1, KLRC1, PTMS, CD8B, ACP1, ATG3, MIIP, SUCLG1, FHL1, SLA, PCBP1, LTA, SH2D2A, GUSB, CKLF, TAP1, SUB1, PCP4L1, PDCD1, CNN1, MEAF6, CORO1A, GZMB, PLAAT3, ACTG2, COX20, COA4, DLG3, TAGLN, BIN1, CD8A, POLR2E, GAPDH, COX5A, ZYX, MYOZ1, EIF5A, PSMB9, SH3BP1, RPA3, CABIN1, PPP1CA, MYH11, STK16, CPSF6, IFI35, CXCL13, SMC1A, KRT86, CD3E, TPM2, SKP2, CCL3, SEPTIN9, LAPTM5, CD2, PSMB6, MT-CO1, ACTB, PDCD2, PTOV1, BBLN, S100A4, CCNH, PUF60, CD52, PLAC9, MAPKAPK3, ELF1, BAG1, PGK1, ZAP70, MRPS22, RBM23, TMEM14A, ACTN4, RHOH, EVL, HSPB6, RASL12, SH3BGRL3, RAP1B, BMERB1, AAMP, ACTA2, DR1, GZMH, PRF1, SORBS2, ZC3HAV1, RGS19, SNRNP200, PPP1R14A, AKNA, SNU13, TMEM14B, IFNG, WAS, ALOX5AP, LY6E, CD7, VAV1, DRAP1, CIB1, IGBP1, DEDD2, ZNF511, LCK, MT-ATP8, PLAAT4, MCM5, DSTN, C12orf75, CD3D, PSMG2, ISG20, APBB1IP, CD151, MT2A, NPM1, RNASEH2B, CLIC1, PSMB3, UQCRQ, PPIE, NLRC3, EIF3G, SAMSN1, ARPC2, NRBP1, DES, MRPL14, GINS2, LAT, ADIRF, CKS2, RUNX3, PTPN6, SOD3, TMSB4X, FASLG, BATF, GZMA, ATP6V1F, M6PR
Column: media-3.xlsx-strom_15-gene

Genes (223): PRNP, CYP1A1, ADM, NECAB1, PDGFD, DTWD1, MIXL1, MMP21, COL4A1, MGP, PPT2, TSN, KCP, MFAP4, CPZ, FANCD2, TMEM64, APOD, RBP7, TNXB, ZNF761, EGFR, LANCL2, PMM2, USP53, SRGN, ACTR10, FBLN5, MLXIPL, TTC36, CPXM1, CYB5A, OLFML3, GPC3, ABCA9, ATAD3C, ARID5B, CHCHD1, SMOC1, DHRS3, BTNL9, PTX3, AEBP1, RBMS1, RASD1, CLIP3, PTGDS, MRPS6, CLCN2, SIL1, ANGPTL4, ZNF229, FKBP5, MEST, RARRES2, CXCL14, EFEMP1, ADAM15, NT5M, IL33, AMOTL2, PLPP1, TXNIP, WFS1, LTBP2, ADH1B, CCNA1, SMOC2, SLC5A3, MKX, TMEM198, MGST1, MBOAT1, CXCL12, GULP1, ZC3H7A, FMO1, PODXL, PCDHGA4, LMO3, VCAM1, PEX19, POU5F1, MYL4, MEAK7, LHFPL6, CSTF1, SERPINB2, ALDH1A1, LRRC57, NGFR, TPST1, RFK, ATP13A3, TNC, EYA2, FABP4, SVEP1, CNTNAP2, SWAP70, ZNF222, CBARP, CDH5, STMN1, IGSF10, CCL2, LRRC58, ADAMTS1, GNRH2, MAP1LC3C, C1orf122, CHADL, TMEM147, C1S, PTGER4, ABCA8, TF, DCN, CREG1, SKA3, CD36, MYH14, GJA4, CLEC14A, NDUFB5, SRPX, ZIM2, STBD1, DDX43, CLDN11, IRF4, ALPL, KCTD16, LRRC37A, EGFL7, C16orf89, SPART, GFRA1, ELMO3, SOD3, AKR1C2, GADD45B, SH3D19, GPX3, C3, GMPR, ACSL1, CHN2, CHRDL1, DCAF8, GREM1, SLIT3, FHL2, ADAM32, LDAF1, FHL1, DEPP1, LAMA4, PTPRS, FYTTD1, HSPB6, CCN1, ISLR, FGF7, RPA4, CFD, CCDC39, LIMCH1, CDKN1C, CNTFR, GSTK1, RDH14, GSR, SELENOP, NABP1, ATP6V1F, IGF1, IGLL5, CTSL, TGFBR3, PPP1R1A, PLXNA4, BNIP3L, SARDH, WDFY4, ABCA10, RNASEH2C, EOGT, KITLG, WNK2, ELN, PLIN1, DNAJC6, GAS6, ITIH5, FXYD1, SNX11, MAP7D3, CCN5, C1RL, DNAH9, UGDH, PRRC2A, ID1, POU2AF2, ERRFI1, BMPER, GLUL, MTCH1, CD59, REV3L, PCDH18, SHBG, NNMT, AK5, VEGFD, PTN, CSF1, GABARAPL1, RAMP2, DPT, DEPTOR, PRC1
Column: media-3.xlsx-strom_16-gene

Paper: PMC11952505 (part 5 of 5)
